Paper: PMC8255926
Source: Rummagene, which extracts columns of genes from supplementary tables. Genes are given as human symbols even where the study used another organism, and not in the table's order.

Column: fgene-12-689922.nxml--Hsp40
Caption: identified J-protein family members in humans (Kampinga and Craig, 2010), which are listed in **Table 1**  J-proteins and their validated miRNA targetingDNAJC6DNAJC7DNAJC8DNAJC9DNAJC10DNAJC11DNAJC12DNAJC13DNAJC14DNAJC15DNAJC16DNAJC17DNAJC18DNAJC19DNAJC20DNAJC21DNAJC22DNAJC23DNAJC24DNAJC25DNAJC26DNAJC27DNAJC28DNAJC29DNAJC30
Genes (21): DNAJA1 DNAJA2 DNAJA3 DNAJA4 DNAJB1 DNAJB11 DNAJB12 DNAJB13 DNAJB14 DNAJB4 DNAJB5 DNAJB7 DNAJB8 DNAJB9 DNAJC1 DNAJC2 DNAJC3 DNAJC4 DNAJC5 DNAJC5B DNAJC5G

Column: fgene-12-689922.nxml--Hsp40_1
Genes (25): DNAJC10 DNAJC11 DNAJC12 DNAJC13 DNAJC14 DNAJC15 DNAJC16 DNAJC17 DNAJC18 DNAJC19 DNAJC21 DNAJC22 DNAJC24 DNAJC25 DNAJC27 DNAJC28 DNAJC30 DNAJC6 DNAJC7 DNAJC8 DNAJC9 GAK HSCB SACS SEC63
